Gene lists read by software from the paper's tables and supplementary files (Rummagene). Names were converted to human gene symbols, whatever the organism studied; row order is not kept.

Genes (15): ANXA13 TTN CD226 ABCG2 HNF4A ATG16L1 TF MYH7B IL4R ACADL GP1BA NLRP11 TNS1 PRIM1 PI16
Column: 13073_2018_513_MOESM2_ESM.xlsx-Sheet1-Unnamed_6
Caption: First, we annotated each SNP with RefSeq gene information using ANNOVAR [**2**]  List of PheWAS SNPs located at phosphorylation sites. (XLSX 9 kb)

Genes (8): SERPINA1 HGFAC CYP2D6 ADH1B CYP2C9 UBR2 CETP HNF4A
Column: 13073_2018_513_MOESM3_ESM.xlsx-Sheet1-Unnamed_6
Caption: eight SNPs located at ligand-binding sites or within their two-residue flanking regions (Additional file **3**)  List of GWAS SNPs located at ligand binding sites. (XLSX 9 kb)

Genes (155): RBPJ ZIC1 MYOD1 PAX8 FOXF2 POU3F2 SPI1 RREB1 ZBTB6 NR2F1 CEBPA MYBL1 TFAP2E DMRTA2 POU5F1 HOXD13 SOX11 POU4F3 TBX1 OTX2 INSM1 IRF1 FOXF1 FOXJ2 DLX5 FOXL1 ZNF691 HAND1 DBX1 ID4 SOX4 MAFB NANOG CTCF FOXP3 RARB BRCA1 YY1 SOX15 EWSR1 TAL1 ZNF713 ZSCAN4 HOXA4 FOXA2 DMRTA1 EBF1 DMRT2 MAF DMRT1 IKZF2 ZNF219 FOXP1 RUNX1 FOXI1 ATF4 GTF2I ZBTB18 HOXD10 FOXJ3 ZNF143 ZEB1 ZNF282 HDX TBX19 ETS2 MGA ZNF740 TEAD3 IRX6 PRDM1 SP100 AIRE TCF7L2 HSF2 MAFK RFX4 HNF4A HNF1A IKZF1 ZFX ZNF652 IKZF3 MZF1 JUN NKX2-6 VENTX RARG CCDC6 POU3F1 NR2F2 RFX2 SOX17 FOXA1 PPARG SOX8 SOX9 IRX3 DPRX THRB TBX20 TFCP2L1 PTF1A PPARA BCL6B SMAD4 FOXM1 GATA2 TBP ZNF410 TP63 ATF3 ZBTB16 SIX4 TOPORS CREB3L1 REST TFAP2A TEAD1 FOXG1 MYEF2 NFYA SCRT1 IRF3 RXRA ZBTB12 NKX2-2 DMRTC2 POU1F1 LEF1 LHX6 ZNF35 ZBTB14 PGR GATA3 FOXO4 STAT5A POU6F1 NR4A2 TRIM63 FOXQ1 FOXJ1 RORA SPDEF PBX1 RHOXF1 NR6A1 ZNF75A HMGA1 SOX7 POU4F2 BBX TBX15 NKX2-4 ZNF350
Column: 13073_2018_513_MOESM5_ESM.xlsx-Sheet1-Unnamed_3
Caption: performed a tissue-specific regulatory circuit analysis. All detailed data are provided in Additional files 1–**5**  List of SNPs in different types of functional categories. (XLSX 546 kb)

Genes (70): TAOK1 CD53 ATOH7 RNF186 PHF19 CYBC1 BAZ1B PLCB1 ZBTB38 STK11 TSLP CDH13 NOAZFP HOXD3 NOTCH4 TNFRSF10A C1GALT1 TYMP TYR BARD1 TOMM40 MPV17L2 MACIR INSR SYK PDE3A CYP1A1 HNF1B H3C2 TAGAP DUSP14 FAM162B MCPH1 TSEN15 HSD17B6 HLA-A DYRK1A NKX2-6 CCDC170 LIN28B SGCG SF1 MC4R H1-3 POP1 TCF21 PKDCC TNFSF11 MAVS ACADL CD276 TP53INP1 HLA-DPB1 STAT6 MTCH2 SPTBN1 MICB GATA3 RPS11 ZFP36L1 ATP8B3 GIPR CASQ2 ADIPOR2 RAD21L1 RORA LYRM4 APOM FIP1L1 PAPOLA
Column: 13073_2018_513_MOESM5_ESM.xlsx-Sheet3-Unnamed_3
Caption: performed a tissue-specific regulatory circuit analysis. All detailed data are provided in Additional files 1–**5**  List of SNPs in different types of functional categories. (XLSX 546 kb)

Genes (342): SPTBN1 KDM8 VARS2 PSMA4 PPARG EPC1 TMEM91 GSDMB LOXL1 CAMK2D GPN1 TSEN15 LMAN2L LIN52 GNG11 ARID1B LAYN GCH1 HSD17B6 CDKN1B NAP1L1 CD247 SUPV3L1 UBXN2B SMG8 TMEM258 TAGAP PITRM1 LGALS1 ZBTB38 JAK2 INSR CYP1A1 FILIP1L TOMM40 STN1 CHP2 RCL1 CD6 RNPEP GATA3 RNASET2 RPS11 ADCYAP1 SACM1L RNF2 PLXNC1 LYRM4 RUVBL2 H2AC12 GNAS CYTH4 WNT16 PSMB9 MACIR TNKS ID4 KLHL26 CDH13 MFSD11 ACD CUTC GRM7 EOMES PHGDH SLC16A11 DUSP14 GPSM3 ZNF579 MICB DDIT4 STOX1 NUP37 TNFSF11 LEPR TYMP HNF1B GPR162 AKR1C3 POLR1H SH2D3C ADH5 LDLR STAT6 LMO7 CDK5RAP3 FTCDNL1 TRIM33 PPM1M PERP NTAN1 COLGALT2 METTL21A TTC39B UBE2L3 IFNGR2 ZNF652 HLA-DQB1 BARD1 ZNF692 TBX3 ADRB1 GNL3 TAOK1 BICD1 SUOX TSLP TRUB2 HTRA1 H1-3 TAF7 TP53INP1 DDRGK1 POU5F1 ZNF184 ZNRD2 IZUMO1 PPM1F PITX1 KIF1C COL4A1 PTPA ANKRD9 CROCC CYBC1 TSHZ2 HIF3A IGFBP4 APOM PTPRD GPC6 BCL7B CCND1 RAD21L1 FAM162B STK11 MCPH1 ZNF614 NFIC GRK5 RNF114 DCLRE1B BCL6 ADIPOR2 RAB17 NME2 CD276 PTPN9 PISD DENND1C DYNC2H1 CD53 TCF21 PSMB10 ZKSCAN8 C3 KCNJ2 FOXK1 STT3A CYP2A6 CDC37 IRGM DYRK1A TECRL QPCTL SYNE1 PLCB1 LRRK2 EFCAB8 ISG20 SGCG HLA-C THBD MEF2C UNC5C FARP2 HLA-A ZFP36L1 TMC4 DEGS2 CTC1 WDR81 CAVIN3 DSCAM LAMB1 APOE GREM1 CFH CLPTM1L PHF19 TFRC UFSP1 CRACR2B MC4R ATP8B3 PKDCC HOXD3 CLU ARPC2 COL4A2 RORA EIF4A2 FIP1L1 TNIP1 POP1 H3C2 RARRES2 BASP1 NFE2L3 ACADL KLRK1 BLK IKZF4 JMJD1C TYR ACTA2 MBOAT7 VAMP1 NEGR1 FADS1 EFNA1 ITGA4 TRIM27 IGF1R PCSK9 ZNF396 UBD C1GALT1 SQSTM1 PAX5 RNF186 SLC16A9 HHIP RGS14 TNPO3 HSPB8 FGGY FEM1A MRTFB ATOH7 WHR1 TFAP2A SOST MIER2 ARHGAP1 MOV10 PARK7 HOXD9 TPM1 BAK1 GIPR NYAP1 MPV17L2 PAX9 CA8 TMED9 TEAD1 DSTYK SLC50A1 TEX14 FRG1 KRCC1 BAZ1B RFC5 TNFRSF10A MFAP2 ANKRD33 MTCH2 CYP2C19 FAM13A ECE2 RASGRP3 PDE3A NBPF3 CCDC170 CSDE1 SRP72 ABHD8 FOXA2 SF1 PRR4 CDC25B TCHH CLNS1A CBLB SLC30A8 SLC6A5 CD40 PCBD2 FIZ1 TSPAN31 NUCKS1 NEFM ERBB3 BMP2 B9D2 NOAZFP HLA-B HLA-DPB1 GJA3 F11 NLRC5 BAZ2A EEPD1 HJV SYK DBP PHF23 NKX2-6 PAPOLA TYK2 NOTCH4 ARHGAP18 C2orf42 ZNF213 NPR3 SCIMP PSKH1 MAVS FOSL2 RICTOR LIN28B GCDH LSP1 TAC4 TRIM47 TRPS1 PPP5C C2 ITGB1 MACC1 ITPKC TACR3 HNF1A SERPING1 PRRX1 KCNE4 FIBP NTHL1 WSCD1 ZNF432 CBX7
Column: 13073_2018_513_MOESM5_ESM.xlsx-Sheet7-Unnamed_3
Caption: performed a tissue-specific regulatory circuit analysis. All detailed data are provided in Additional files 1–**5**  List of SNPs in different types of functional categories. (XLSX 546 kb)

Genes (45): PRIM1 ZC3HC1 GP1BA JCAD WNT16 PI16 HNF4A MC1R ABCG2 UBR2 C18orf21 VTN NLRP11 TNFRSF1A FNDC3B POC5 ATG16L1 CCDC27 CCDC59 CHEK2 APOE CDHR3 ANXA13 REV3L LRRK2 CD226 MYH7B SNED1 PCSK9 TTN DENND2B ALDH2 CYP2A6 BUD13 TNS1 IL4R HROB TF CACTIN LRRFIP1 ACADL TCN1 GOT1 RICTOR F5
Column: 13073_2018_513_MOESM4_ESM.xlsx-Sheet1-Unnamed_6
Caption: ligand-binding sites or within their two-residue flanking regions (Additional file 3: Table S3) and **4**  List of GWAS SNPs located at phosphorylation sites. (XLSX 12 kb)

Paper: PMC5789733
